Paper: PMC12721125 (part 129 of 164)
Source: Rummagene, which extracts columns of genes from supplementary tables. Genes are given as human symbols even where the study used another organism, and not in the table's order.

Column: peerj-13-20467-s006.xlsx-c5_go_v2023_2_Hs_symbols-Unnamed_671
Genes (230): SOX30, HSPG2, SERPINI1, MYH10, PTK2, TMF1, PTGS2, IFNL1, SLC6A4, NCK2, PCM1, H2AZ1, NABP2, KCNK15, PTX3, TUB, SH3GLB1, LRRK1, PTPN6, OBP2B, OTOP1, ROBO2, KHDRBS1, PDCD6, NES, TBX3, HTR2B, MELTF, PTPN1, PRAMEF25, NDUFS1, MAGEC2, SULF1, INO80B, SMURF2, RNF14, NOP53, KCNH1, KDM3A, PRAMEF20, TGFB1I1, MBLAC1, GRINA, SPAG5, SLC1A4, ITGB1, TBC1D9B, JKAMP, MMP17, SCNN1A, SRSF11, SLC30A10, HAAO, OR5T3, UBL4A, RPE65, SLC29A3, OR1D2, MRPL35, IDUA, PRKRA, RHOXF2, NR6A1, WNK1, PSEN1, TMCO1, HIPK3, KIF17, NFATC1, IFNGR2, UBE4B, GHRL, TGFBR2, HCST, PKD2, PGS1, OR6A2, RPL14, MAP3K13, SYCP1, SNCA, SUN1, PRSS55, TSPO, SETMAR, PA2G4, SLCO2A1, HLA-DOA, PRCP, KCNJ2, WDR1, GPD2, PTPRU, SNAI2, NR2F6, HPSE, SOD1, SIN3A, WNT5A, PLXNB2, NUPR1, TYRO3, PLVAP, ZFPM2, INPP5K, MEIOSIN, JAK3, SLC4A4, IRGM, SEL1L, RNF181, SERPINF1, MAP6, LRRC19, NKX2-2, SPPL2C, NUP88, TARDBP, PLA2G5, SLC28A2, IBA57, MICB, GPR37, SAT1, ROCK1, GRM2, IL21, SPOCD1, REN, TFRC, FYN, QARS1, LRRC4C, SYK, MARCO, TNMD, NR2F2, PRKCE, SMARCAL1, UBR1, PCDHGA2, PIEZO1, RICTOR, JAKMIP1, SRCIN1, PKD2L2, PPP5C, HSP90AB1, S1PR2, MARCKS, TYMP, TFAP4, PGAP3, OGT, PDPK1, MAZ, TRAPPC2B, PKIA, NKX2-5, PTGER2, WASF2, PAIP1, TWIST1, HLA-G, PDGFA, PRKD1, HAS2, OSBPL8, SHROOM2, SRC, SIRT7, IFT25, SIRPB1, SOX12, TRIM64, TRIM40, PHACTR1, RAB3B, LAMB2, NF1, PIK3CB, SOS1, MEF2C, NPAS1, NLRC5, MUL1, TRPC5, SCAMP1, RBM22, SCN7A, LTBP2, MDM2, NDEL1, PHF23, ROCK2, STRADB, GPR3, RP2, PRTN3, ITGA1, HCRT, KANK1, PRIMPOL, PREX2, NEK7, KRTAP10-11, HYAL1, TRPV1, GADD45A, H4C9, RABEPK, MAD2L2, HFE, KLHL20, RPRD1B, FGGY, RASL10A, PRKCD, TOP2A, LAMA2, TNF, RFC5, SLC29A4, PRKCQ, PRKAB1, RXFP2, HSF1, ZDHHC7, IGF2, PIERCE2

Column: peerj-13-20467-s006.xlsx-c5_go_v2023_2_Hs_symbols-Unnamed_672
Genes (235): LARGE1, TULP1, PHKG2, MID2, HCLS1, NKX2-3, MARVELD2, SYCP2, KCNH2, PHACTR2, PSMA8, SLC4A5, SOS2, HADH, MAGEF1, SIRPA, HSP90AA1, TGFBR2, PTPRC, NFATC2, SMAD1, HGF, UBR2, PTH, TRPM4, RNF182, SEZ6, RBP4, TAF1, IFT27, PIK3CD, TRIM64B, NGEF, TCP11, MRPL36, KLHL24, THBS1, TRAPPC2L, RIMS1, SLC2A1, TCHH, SIRPG, SOCS1, SENP3, TRIM41, PAIP2, NLRP1, WASHC1, STX10, GRB7, PTP4A3, HPX, LTV1, NOS1, ITGB3, TP53, IDE, SLC9D1, PIEZO2, RGS1, UBL4A, TRPV2, NES, SOX13, PTGER4, LAMA3, WNK3, PRL, NPAT, PRKG1, PRKACA, HTRA2, ONECUT1, PKIB, OTOR, SHROOM3, MCAM, SULF2, NRG1, SH3PXD2A, PGAP4, HDAC1, TYSND1, SBF1, MAGEA2, RAB3C, OST4, UBASH3B, ROR2, RETN, RPP14, METTL21C, SRSF12, INPPL1, PRKCZ, PABPC1, GHSR, OR6B1, MECOM, LRRK2, RAB11A, MEF2D, JDP2, NEURL1, H6PD, PCDHGA3, SNAPC2, KIF2A, RPGR, PRDX2, IGFALS, HYAL1, KIF18A, RHOXF2B, TYROBP, RASL11A, PHB2, SUN2, SRF, SCG2, GRM6, RNF128, SLC6A5, TFDP1, PLXNB3, MVP, PRICKLE1, RPRD2, PDGFB, PRAMEF22, SIX1, OR1D4, MMP24, PRXL2A, SCN8A, ODAD3, GPIHBP1, PVR, PSG9, SPRY3, PCSK1, TGM1, HAND1, HLTF, SMTN, MDM4, NKX2-6, SNX6, SETSIP, RNF144A, PRKAB2, ZIC3, HIPK4, SLCO4C1, OAT, PLEC, IL23A, NR4A2, TNFAIP3, TNN, KRTAP10-12, GAPDHS, OR5V1, SFRP1, SLC2A10, RPLP1, ZDHHC8, IFNA1, TBC1D20, TTN, JUP, WNT7A, SPAST, NUP93, RPS3, HLA-DOB, MBTPS1, MET, SPOUT1, JMJD7, HYAL2, KCNK16, PKD2L1, SRCIN1, MAP3K5, SCAMP5, SOX4, PML, UBL7, PRKCG, PDE6D, PUM1, PDX1, TYMS, RPH3A, MAPK1, SLC30A2, SAE1, HTD2, LRRC7, ISG15, RPL15, G3BP1, SMARCB1, PIN1, IFNL4, INO80C, KIF1A, WFIKKN1, NDUFS2, PRAMEF27, RABGEF1, KANK2, NDUFS4, IGF2R, PTK2B, GPSM1, NCKAP1L, MYH11, QRSL1, KCNJ3, NRBP1, SOD2, ITGA6, MAS1, PRKD2, NACC2, PRDM14, FH, GRM3, PKDREJ, HDAC3, TNF, KDM3B, SCNN1B

Column: peerj-13-20467-s006.xlsx-c5_go_v2023_2_Hs_symbols-Unnamed_673
Genes (236): PSEN1, WFIKKN2, SASH1, FHIT, TFDP3, ID2, OR1D5, PTPN11, PTGES3, PDGFC, S100A11, KANK3, RNF186, MYH13, OCA2, SPTBN4, HIF1A, UCP2, LRRK2, LBX1, PRKD1, NGF, TNFAIP3, TMEM109, G6PD, GRM5, RAB3D, IFT43, UBOX5, RFX2, TENM2, NRCAM, RGS10, IDH1, PKD1, LTF, SOX5, HYAL3, MEIS1, INO80D, SHROOM4, SCN11A, PRAMEF25, SCNN1D, STX11, NOS2, SH3PXD2B, IL23R, ITGAM, SRSF2, ISL1, PRNP, SMTNL1, NFATC2IP, SOX4, HAMP, KNCN, MX1, PIK3CG, PLK1, SMAD3, PROS1, NDUFS3, PSMC3IP, WNK4, MITF, PCDHGA4, HYAL2, LAMA4, MAPK14, SOX2, RUFY3, MAGEA2B, THBS4, PKP2, RAC2, TGFBR3, NAE1, GRM4, JOSD1, TGM3, MRPL37, NEFL, ITM2C, HTR2A, SMARCC1, SLC35D3, RPS6KA1, UBQLN1, SCN9A, IFNW1, MEFV, SF3B1, SOD3, RIMS2, PXN, PHEX, HM13, SLC6A6, PTAFR, SNAPC3, GARIN2, PHACTR3, RPS13, HAND2, RPP21, NRF1, HSPA1A, GPSM2, UBE2J1, SOCS4, SLC2A9, SCG2, RLF, TNNI3, IHH, PMM1, KIF1B, SIRT2, LYSET, SLC4A7, MAP6, MIF, PUM2, HRAS, OTX1, GRN, KIF9, SYCP3, MNAT1, KDM4A, IFNA10, RAB35, SRGAP2, NR0B1, INS, RNF183, SOCS2, OR6B2, NUP98, ONECUT2, TBC1D4, NKX2-4, GIMAP8, HCN1, HDAC3, TUSC2, NEUROD2, ZDHHC9, SYAP1, SKI, PGP, MCC, KCNJ4, NEXN, PKIG, SRRT, PKD2L2, KCNK17, RDX, RACGAP1, PITPNA, SPC24, PRDM7, TCP11X1, RPLP2, ODAD4, RNF144B, MBTPS2, RPL17, SREBF1, PDZD8, SESN2, PTPN1, PRKDC, TPR, MAS1L, SLC30A9, MECOM, OR5W2, NCR1, HLA-DPA1, OSTC, NRP1, PIAS1, SKAP1, TULP1, TYR, MCIDAS, PAIP2B, TNFRSF21, IGFBP2, TRPV3, WNT7B, RBBP5, TRARG1, HADH, TRIM43, SCAPER, TRIM64C, MAGI2, SEZ6L, PRAMEF33, SMPD1, NKX3-1, LRSAM1, MFSD8, SLC60A2, RPGRIP1L, PDIA3, PYCARD, PRKCQ, SYNE2, PRKACA, PRDX5, KIF2B, UBE2C, TAF1L, PTK2B, PRKCA, TRPV1, HK1, JUNB, PPFIA2, METTL21C, HECW1, PABPC4, NLRP10, KCNH4, ZMIZ1, SH3RF1, WASHC5, KATNB1, KRTAP10-2, GPR37, PRKCH

Column: peerj-13-20467-s006.xlsx-c5_go_v2023_2_Hs_symbols-Unnamed_674
Genes (232): PIK3C2A, THRA, SLC30A1, KCNIP1, RNF146, HTR2B, PCDHGA5, HSPA1B, OMP, PABPN1L, HAP1, TNFSF13, XK, TRPV4, PFKM, MLH1, KISS1, NCR3, SLAMF1, SHANK3, GRM5, ITPKB, S100A10, PTPN13, SKIL, RAB10, SEZ6L2, JOSD2, LRRTM1, SOCS5, SCNN1A, TFG, THPO, TRIM43B, KNDC1, HLA-DPB1, PVR, OVOL2, GRHPR, UBQLN2, PTGER4, HK2, SPC25, PRKCZ, IDH2, GAS2L2, NF2, GAK, PRKACB, SMAD4, PRKCD, WNT1, RNF185, TNFRSF11A, RMI1, IFT46, UMODL1, TAB1, TRIM13, PROX1, TSPAN12, SCG5, NKX3-2, SLC6A9, FIGNL1, SNAPC5, SLAMF6, WASL, KIF1C, PRRT1, GSAP, PSG9, ID3, SFMBT1, SOX7, SEC24B, GRK5, PDGFD, INSIG1, RGN, PPFIA4, PRKCB, PAM, RNF31, RAD18, LDB1, TGM3, OR1E1, SETD1A, PNPT1, ISY1, RAB11FIP2, MGAT3, IL27, IFNA13, NSMCE1, SCNN1G, RGS11, PSMD13, HCN2, PKD2, KCNA5, KANK4, IGF1, TESC, PTPN11, LSM14A, NDUFS4, SLC4A8, MCOLN3, WNT3A, MALT1, HADHA, HSP90AA1, SRSF3, OSBPL8, TRIM65, SRC, KCNK18, MEGF8, INO80E, PIK3R3, PRAMEF4, SH3YL1, MRPL38, HDAC7, LYST, PITPNB, NFATC3, PKN1, PRKN, HASPIN, SEMA4D, HK1, TAOK1, PHACTR4, SP3, HMCES, NR0B2, UBR1, RAB6C, MAGEC2, SHTN1, ULBP1, KIF2C, RORA, NKX2-5, TGFA, MCM2, SLC61A1, MC1R, KCNJ8, SMTNL2, ICAM1, PRKD2, MAPK15, TMEM120A, SORD, PGS1, MX2, IGFBP7, ITGB1, STX12, ODC1, PI4K2A, MAPK11, RPP25, SEBOX, RELN, GSPT1, SLC39A3, TYROBP, PTGFR, MECP2, ZNF335, DRC5, KRTAP10-3, NOS3, MEIS2, NEURL1, OTOF, SRSF1, TPX2, RBBP6, IKBIP, PKDREJ, NSD1, RPL18, SYNGR3, SNAP23, PLA2G1B, SMARCC2, ICOS, HECW2, NHERF4, OR6B3, PRDM9, NRDC, MCTP1, SOX6, KDM4B, UNC119, S100A12, SLC39A9, MOB1A, PRKCI, PLK2, GLI3, NUTF2, PDLIM4, SYNE1, JUND, LAMA5, PTPRC, NANOGP8, MYH14, PRAMEF27, SRGAP2C, OR6A2, UBE2I, PDSS2, NLRP11, MGARP, RPS6KA3, LTK, SOCS3, RPS10, RAB40A, RAF1, RPS14, NLRP2B, TYRO3

Column: peerj-13-20467-s006.xlsx-c5_go_v2023_2_Hs_symbols-Unnamed_675
Genes (231): KASH5, HLA-DQA1, PRKACG, TGM2, GAS6, THRB, SETD1B, TYRP1, LZTS2, MAPK12, ICOSLG, RPP30, OTULINL, RALA, SELENOF, PADI6, NREP, PHB2, OTX2, GAL3ST3, PSMB11, HEG1, RAB3GAP1, STAT3, NOTCH1, PLK4, MMP12, PRKCQ, MAP2K1, IFNA14, PRKCG, SLC4A9, KPNA1, SPR, RPS7, IFT52, SYPL2, LTA, SLAMF8, KIF3A, WDPCP, PTGS2, UBR2, P2RX7, INSIG2, TNFSF13B, SOCS4, PRAMEF33, SRSF4, PKHD1, PECAM1, ITGB1BP1, SDC1, NFATC4, PI4K2B, LYN, LEF1, RND2, TRIM44, HK3, PTPN22, KIF3B, SNPH, SEMA3C, SPDL1, UBE2L3, OGDH, MYO19, SLC39A8, RPS15, ZNF358, SCNN1B, HCN3, IDH3A, PRL, GSPT2, ID4, TMEM120B, SPINK2, YIF1B, KRTAP10-4, KCNK2, SLC7A10, MED1, SCIN, RNF4, SHB, PRIM1, PLA2G1B, MGST1, NLE1, MOB1B, HES1, NTF3, SMARCD1, KAT2A, SNAP29, NDUFS5, H1-0, KCNIP2, SGCE, INPP5K, HSP90AB1, TSPAN18, PSME4, IGF1R, PTPN14, OPA1, SLC30A10, HTR2C, PRLR, LDB1, POLR1F, ITPRIP, MEIS3, PICALM, SLC4A2, OR1E2, OR6B1, HSPA8, GSPT1, LRRTM2, UROS, WDR47, WNT10B, IL15RA, TAOK2, KCNB1, SIGLEC15, TSC22D1, S1PR1, NLRP3, UBQLN3, GSK3A, PRRT2, PDGFRA, NFE2L2, FIS1, IL27RA, MCM3, HMGA1, SOX7, NCSTN, NFATC2, SPI1, TIE1, KCNJ9, RGS12, SRCIN1, PEX13, PRAMEF5, NR1D1, PHF6, UBQLN4, TRIM66, NSMCE3, SMPD1, SKOR1, SRGN, TRPV5, TGFB2, PTGIR, KDM4C, NKX3-1, YTHDF1, PRKDC, TH, NANOS2, PLCB1, ULBP2, PAN2, MAGI2, MRPL39, RBIS, TYROBP, THOC1, RACGAP1, RPTOR, SLC41A3, MFSD8, S100A7, HAS2, IFT54, PITPNC1, GLO1, RAD23A, TAC1, PIK3R6, OR6C1, STX16, RNF186, SEMA7A, PYCARD, TCTN1, STAP1, PLAA, PSEN1, TNFRSF14, NKX2-6, SFPQ, PIK3C3, MIB1, KAT5, IDE, HADHB, TRIM37, HAT1, NLRP12, RETN, PCDHGA6, RGS2, HLA-A, PTPRU, SORL1, MAPK3, NVL, MCU, NFRKB, RPL18A, GRM6, MYH15, RNF148, RORB, RAB13, IGSF11, TAF1L, SHBG, MC2R, MDK, RAB40AL, KIT

Column: peerj-13-20467-s006.xlsx-c5_go_v2023_2_Hs_symbols-Unnamed_676
Genes (229): PLN, IFNA16, MAPK14, PRKG1, KCNK3, TREM2, NR1D2, TMEM150C, SKOR2, RRAS, RAD17, PKD1, SOCS5, PYDC1, NDFIP1, PRAMEF4, TBC1D7, SNAPIN, GSK3B, KITLG, SIPA1L1, STAU1, PIK3CA, HLA-B, PIH1D1, ULBP3, MED25, SQLE, IGSF21, TIGAR, GSPT2, TRIM47, SPDYA, ITGB3BP, PAFAH1B1, NANOS3, NLRP6, PRAMEF6, DRC4, PTPN11, THADA, HAND2, IDH3B, SZT2, PAIP1, M6PR, RAD23B, OVOL2, SORT1, IDO1, UCHL1, PEX5, RNF187, NTF4, SHANK1, MIF, TIE1, NRL, SGF29, PRKCZ, PDGFRB, IVNS1ABP, KIF3B, TRPV6, RNF149, ITGB2, HCN4, OR6C2, GRM7, TCTN2, GLRX2, TAOK3, TNFRSF1A, OPA3, INSR, IGF2, PRSS2, PTCH1, PROK1, SLC15A2, KIF5A, SCN11A, ZNF568, PEF1, PRIM2, WNT2, TWIST1, SOD1, NDUFS6, TGM3, P4HTM, TNFSF4, FITM2, MAPT, RBL2, TRIM67, MOB2, THOC5, RRAGD, MCM4, MYO6, KBTBD6, SOX8, PITPNM1, IER2, NME6, HCAR2, PHPT1, KRTAP10-5, RPS11, USF1, S100A8, ILDR2, SLC7A1, NFE2L2, PTPN23, SEMA3E, RACK1, HSPA1A, MRPL4, IL2RA, RPP38, SF3B3, GAL3ST4, MED1, RALB, PLAT, KAT2A, UBE3A, HMGA2, HLA-DQA2, TSKU, SNTB2, SLC44A1, SAMD14, NLRP13, PTBP3, PLA2G3, NXF1, UBQLN4, PRKN, SLC30A2, NFKB1, NLRP5, PRND, SELENOS, SENP2, RHBDD1, UBE2S, NKX2-8, SMARCD2, RPS16, PTGS2, PCDHGA7, HBP1, MMP14, OR6B2, HKDC1, POSTN, LEP, IFT57, KCNK1, PRKAG1, STAT3, MAP2K2, RAB40B, HFE, SEMG1, RORC, SPINK5, SLC7A11, WHRN, INTS9, SHH, RFX6, PLCB1, LTBR, RAB21, PTPRA, PRNP, YWHAH, KPTN, LRRTM3, SLC40A1, TRIM68, OGDHL, KAT5, MALT1, MYH2, SRSF5, KCNE1, MDK, MICU1, NTRK1, PHYH, KCNIP3, TYW5, HELLS, ID2, MACROH2A1, NLRC4, GSS, RGS13, PAN3, HTRA2, RAB44, RNF157, MC3R, PI4KA, SCNN1D, WDR44, SHC1, HSPB1, KDM4D, SLC66A1, RPL19, SRPX2, ROCK2, TGFBRAP1, HACE1, STX17, LDLR, MEN1, TAF4B, NOX1, SRF, YJEFN3, PLCB2, UBR3

Column: peerj-13-20467-s006.xlsx-c5_go_v2023_2_Hs_symbols-Unnamed_677
Genes (225): HERPUD1, HCFC1, KCNK2, SLC8A2, PRM2, SQOR, UBA5, TIGAR, PTH, SLC6A2, PKD2, NDUFS7, RNF6, SHOX2, PARN, GTF2A1, NKX3-1, SNCA, TBX1, TYMP, PYDC2, MDM2, IFT74, HLCS, KAT2B, HGS, PRKN, GALK1, TNIP1, OR6C3, OPN1LW, PTPN9, PRKD1, INVS, SOX9, HLA-C, PI4K2A, PLAU, RPS17, MYOC, KBTBD7, RGS14, L1CAM, SERPINA12, ZNF830, PRNP, USO1, SEMA4A, PRPF40A, PICALM, NLRX1, PTPRD, HAVCR2, SLC9A1, MICU2, RPS12, MYH3, UBQLNL, PAIP2, NRN1, PGRMC1, OR6B3, JAK2, SRGAP2, STAU2, TRIM68, PITPNM2, IFNG, SPOCK1, KCNJ11, TSPO, FLAD1, LTF, IER3, RGCC, SIDT1, NAT10, ZDHHC15, SSH1, MMP8, KIF3C, RPL21, SOCS6, MARCHF7, HSPB8, LEF1, UBQLN2, RPP40, SLC15A3, IFNA17, SCNN1G, ITLN1, RAD50, HLA-DQB1, OGT, UBR4, TICRR, SF3B5, TNFRSF1B, GLS2, TIRAP, POU4F1, NR1H2, GTF2B, NDRG1, PLCB3, NLRP14, NXF2, RNF19A, PCDHGA8, SMARCD3, PAK1, HSPA1B, SPN, HAS1, TCTN3, GRM8, MOB3A, KLC3, MEF2A, RRP7A, SORBS3, MESP1, SLC46A2, PIK3CB, KDM4E, PDPK1, LRRTM4, SRSF6, KRTAP10-6, RAD21, TBCK, PSEN1, PLS1, PIK3CA, MRPL40, IGSF5, MAP2K3, TRIAP1, PGAP1, PTGER4, SCRIB, S100A9, RAP1A, TMEM165, UCHL1, MCM6, SEPTIN4, HACL2, MAD2L2, NMT1, MAP2K1, IPPK, ZDHHC1, GSTA1, PRIMPOL, IL2RG, NTRK2, SEMG2, TAF7L, KAT6A, SOX11, MEOX1, SHANK2, UNC13D, TACC1, WNT1, ROM1, KIT, SHPRH, PLK1, NFRKB, IDH3G, THBD, RBM14, RAD51, OR1F1, PLCB2, NLRP1, KCNK4, SLC30A3, HCLS1, WNT3A, PRSS3, PRKAG2, STX18, RNF150, PRAMEF7, KCNIP4, PTEN, TRIP10, MED12, SCIN, TRIM48, GATA2, SLC44A2, IGFBP3, RAC1, RAB40C, TARBP2, MAGEL2, YAP1, PAFAH2, NOX3, NTRK1, SLA2, UFL1, SPACA9, MAPK6, RREB1, LGI1, NFKBIA, PRAMEF5, THBS1, SIX4, HCRTR1, SPHK1, MC4R, PTPN22, ITGB3, RHOBTB3, TSPOAP1, PALB2, HMGB1, ID4

Column: peerj-13-20467-s006.xlsx-c5_go_v2023_2_Hs_symbols-Unnamed_678
Genes (226): MPV17L2, TRMT112, UBP1, HLA-DQB2, RUFY3, SHANK3, KAT5, NUDT16, PAPPA2, HLTF, MYOF, STX19, NFKBIZ, IFI16, MOB3B, RPL22, TLR3, ZP3, KLF1, MAP2K2, MC5R, TNFSF4, PI4K2B, TNIP2, IFNGR1, SNX1, NR1H3, NOD2, SLC38A9, IGSF9, IRAK3, OR6C1, GTF2A1L, PLK2, SCRN1, TRIM7, PRSS37, SEPTIN1, GSTM1, HBA1, SF3B1, UCP2, PHACTR2, SMAD3, ULK1, KCNJ8, RUNX1, RPS19, WNT3, ROS1, NLRP12, PTPRJ, KCNJ11, UBR1, HDAC1, MEAK7, ZDHHC11, SLC30A4, PRAMEF8, KDM4F, MICU3, KLHL12, POC1A, SIN3A, JAK2, PLCB3, RNF19B, TRIM49, MEF2C, GALK2, HTR2A, SPAG17, SRD5A1, S100P, NPEPPS, THEM4, ITK, SP100, RPS13, IER3, HCRT, KCNK3, NECTIN2, GML, MRPL41, PTPN6, UNC93B1, FLCN, PROCR, LAMA2, SCX, SPICE1, PRND, RAD50, POU4F2, RAG1, HLA-DPA1, SNRNP40, SORL1, TRIM11, TBK1, SPTA1, SCRIB, WNT4, SLC4A1, ROMO1, KRTAP10-7, TACC2, MEOX2, NTRK2, PROX1, TIMELESS, PANX1, KCNK5, PAIP2B, PTK2B, SLK, UBR5, TBX2, IFNA2, NLRP2, ARK2C, ZDHHC17, RAF1, NXF2B, RTRAF, SLC8A3, HMGB2, PRKD2, IFT80, LGI4, RBM15B, PRKCD, SEMA5A, JAK3, SOCS7, NRN1L, SS18L1, TMEM175, MAK, IRF1, HCRTR2, PARP16, PITPNM3, PRKAG3, THBS1, SLC7A11, INPP5E, KIF4A, NDUFS8, PROC, KCNE2, LEO1, MAGOH, RAC2, NFIA, PKHD1, PRAMEF6, MET, RAB4A, HIF1A, RAP1B, SP1, NOCT, PHACTR1, IDO1, VAMP2, PUM2, KAT6B, ST8SIA2, TEDC1, MAPK9, STING1, PLAUR, PAK2, PIK3CG, RGS7, SMARCE1, SHTN1, PCDHGA9, NGF, TJP1, MARCKSL1, LYPD4, SGF29, PIK3CB, HEXIM1, LY96, HYCC1, GRP, TDRD1, MYH4, TTPA, PTGDR2, RIMBP3, PELI1, PLCB4, PI4KB, PSG9, TAFAZZIN, RGS16, SPOCK2, OLAH, GATA3, HAS2, IL31RA, PICK1, TTYH1, OR6C4, SERPINB9, SLC4A2, GTF2H1, NKX3-2, MKRN2, OPN1MW, UNC119, PSEN1, NBN, RAE1, MCMBP, SLC15A4, PYDC5, NMI, IKBKB, SRSF7, MAP2K4

Column: peerj-13-20467-s006.xlsx-c5_go_v2023_2_Hs_symbols-Unnamed_679
Genes (225): RHOQ, LYAR, UNC5B, SNX14, NFIB, TACC3, NLRP3, JMY, HGF, MOB3C, PRNP, SLC8A1, RAB4B, OSBP, NRP1, MRPL42, HDAC2, NGFR, MARK2, PAM, SLC8B1, GNAI2, MEIOC, TUNAR, UNG, GBA1, PRKDC, IFRD1, RTTN, KATNA1, THBS2, ROPN1, SFRP2, SIGLEC15, PSMA1, RNF2, HBA2, STX1A, SERPINF1, PTPRS, MAP2K3, STK11IP, KLHL20, MEGF8, METTL3, NIN, WNT5A, MECP2, GAPDH, PRPF40A, TRPC4AP, MAP2K5, UBR2, TRIM71, PTPRC, PRKCA, GTPBP4, PLCB4, RPL22L1, NUDT16L1, KCNN4, NEDD9, IRF2, SPRY1, PARVA, RPS14, KCTD11, SLC30A5, NKX6-1, SPOCK3, RNF166, PTN, SLC39A8, NLRP2B, KCNK6, VCAM1, JAK2, NODAL, SPI1, RAMAC, OR6C2, THY1, JAM3, TJP2, HYCC2, TRIM49B, TBATA, PLCD1, NTRK3, TTYH2, NPFFR2, SCT, KIF4B, SLC9A1, TNIP3, UNC13D, STAU1, SRC, NOL3, RAI14, RPS21, PIK3R1, PROM1, TLR4, RPS3, PRKCG, TDRD12, HMGN1, PCDHGB1, MCPH1, SMAD3, PI4KA, SMAD4, ZDHHC11B, HDAC1, TIE1, SP2, MESP1, MCC, SHARPIN, LEP, HIP1, PHAF1, MALT1, PKD1, OPN1MW2, SEMA6A, HLA-DRA, IKBKE, RUNX2, KCNJ14, PPARG, KDM5A, MRPS27, FMO1, RBM19, KCTD10, MYORG, IL33, KCNK9, OR6C6, IRF4, MACF1, SLITRK3, LGR6, IFI27, NR1H4, HTR2B, HCRTR1, GTF2A2, TIPIN, PRSS55, TMEM37, KRTAP10-8, SCYL2, GSTP1, ZFYVE27, WNT3A, HTRA2, SOX2, GSC, SOD1, UBR7, PLEKHN1, PKM, UGT1A1, MAGOHB, SMC1A, POC1B, IFT81, PID1, RIMBP3B, PYHIN1, SNRNP70, INPP5K, SLC4A2, TEDC2, IGSF9B, IFI16, LAMP5, KLHDC3, MYH6, MAPKAPK5, PTGDS, SPAG5, PTK6, HMGCR, HAS3, RALB, TRIM31, RPS6KA1, NCAPD2, RAD51, ZPR1, SRSF8, MLYCD, TBX20, PELI2, PROK2, SSBP1, ULK2, PTEN, PRAMEF9, RGS17, PAK3, TEC, PARS2, SCAMP1, PLK3, NXF3, CIMAP3, HLA-DRB1, IFNA21, SDC4, NDUFV1, NOD1, PRAMEF7, PIK3R2, SIRT1, USP44, PHF8, SRD5A2, RUNX1, TNFSF8, SEPTIN12

Column: peerj-13-20467-s006.xlsx-c5_go_v2023_2_Hs_symbols-Unnamed_680
Genes (228): KIF5A, PRKX, PARP16, FMO2, MEIS2, RAMP3, STAU2, SLC9B2, SLC30A6, NFAM1, KLRC2, GTF2B, PTK2B, RNF20, SCCPDH, RAB11A, PIK3R4, MAP2K6, GTPBP1, OR6C3, SSNA1, SDC1, NUDT21, OCLN, TIMD4, SLC7A11, KATNAL1, INSIG1, PTGES, USH1G, SORBS1, MAML1, IRGM, RPS6KA3, TRIM72, SLITRK5, RUNX3, NKX6-2, ZDHHC12, RPS24, GAPDHS, PPBP, PTGIS, KCNJ16, TRIM49C, MRPL43, IFT140, HMOX1, ZNF335, PLK1, SNX16, IFI35, SPINK2, PTER, RUNX2, HNRNPU, MEF2C, TBC1D20, SESN2, NDUFV2, RNF167, SP3, RGS18, TTYH3, SACM1L, TJP3, IL34, LHFPL5, TRPC7, MEOX1, HCRTR2, HTR2C, USP17L2, PTK7, SERPINB7, RALA, TDRD5, PLCE1, PRAMEF8, JUN, KRTAP10-9, SLIT2, MSH2, POGZ, RHOU, PHGDH, PSMB4, CRIPTO, NFIC, VIM, MARK4, PAX2, PRKCQ, TWIST1, OR1G1, SLC9A3, SKIC8, HLA-DRB1, JMJD8, MAGEE1, SEMA5A, SPRY2, STX1B, NCAPD3, IFIH1, PLCD1, PKNOX1, PIK3R2, MYZAP, NRP2, NOG, HDAC2, SH2D3A, GBF1, LGALS1, PLK4, RUVBL1, PAN2, VASH1, PXN, MME, PRKCB, ULK3, RIMBP3C, MESP2, RPL23, SMAD5, OPN1MW3, PSEN1, KLHL10, WNT5B, SMC3, PTPN11, SOX9, KDM5B, SMAD7, IRF2BPL, MCHR1, NGLY1, WNT5A, PALS1, SIRT2, NPHP1, TMEM38A, IL11, RPS15, TIRAP, PROM2, RAMACL, KDF1, PKD1L1, MAPT, HIC1, KCNK7, RALBP1, HDAC4, HCK, KCNMA1, SHISA6, TLR6, IFNA4, MFHAS1, NOTO, UBR3, NR1I2, RAB11FIP2, TEKT1, TEK, PIGA, GSK3A, PTPRJ, OSBPL1A, SRF, GNGT1, RBM28, JCHAIN, RAB5A, PASK, GTSE1, MDC1, IFT88, MSMP, NLRP3, SRSF9, LCA5, MAP2K4, TRIM37, TNIP1, PRDM6, TIPRL, SEPTIN14, SRC, SPAG6, KCTD13, TAF1, MAIP1, SLC46A2, PCDHGB2, RAP1GDS1, LYN, RAD51B, HLA-E, PHB1, TOMM70, SNRPA1, NLGN1, HBB, SLC8A2, NLRP7, KCNQ3, UVRAG, OR6C65, SRD5A3, PI4K2A, HTT, MYH7, UFC1, PRSS57, UGT1A10, NOD2, IFI27L1, IHH, ROPN1B, HIP1R, STK38, THBS3, PIN1, IAH1

Column: peerj-13-20467-s006.xlsx-c5_go_v2023_2_Hs_symbols-Unnamed_681
Genes (231): ST3GAL1, VASH2, PIM2, NLRP4, SESN3, VEGFA, NOD1, SPINK5, OR1I1, SPTBN1, IFNA5, H1-8, PIGB, MEGF8, HDAC3, PPP2CB, IRF3, PRKD2, PSG9, PRAMEF9, SRGAP2, RPL23A, PCYT1A, SRXN1, KRTAP11-1, PI4K2B, MAS1, NFATC2, OR6C4, ST8SIA2, IRS1, ID2, PLCG1, SDCBP, NPHP4, HLA-F, TRIM73, PLTP, SP4, PI4KB, KCNJ2, TUSC3, MGA, KIF5B, TLR9, SMARCA2, MRPL44, NPHS1, RAB20, PLPP3, GTPBP2, SDC4, SEPTIN2, SERPINE1, MYH7B, MAP2K7, TMEM119, RPS15A, SLN, NHERF1, UGT1A3, RANGRF, HDAC5, TRIM46, PRKCD, MARCHF5, SAXO6, JTB, MEOX2, IL36B, LGALS3, RAB11B, HTR6, PTPN22, KCTD17, PTK2, RBM34, HUWE1, TM4SF5, PAN3, KLK14, NR1I3, PSPC1, ZDHHC14, TMEM38B, OR6C68, UFL1, HPGD, FMO3, SNX2, KANK2, PRLR, PRDX2, IFT172, PTN, TESK1, NCAPG, SNRPB2, GOLPH3, MEN1, PSEN1, RUNX3, PYCARD, RUVBL2, PSMB10, PAX3, IGF1R, KDM5C, SPAG9, POLDIP2, NXT1, STK38, IFI44, NRTN, WNT7A, PHLPP2, STX2, RALGAPA1, SMC5, MMP12, GARS1, LDLRAP1, ZNF365, PATL1, PLCD3, SPHK1, IFI27L2, STRADA, PLCE1, USP20, SKP1, SHISA7, GSK3B, TLR4, NKX6-3, PTPRS, SMAD3, VAMP2, RNF114, KATNAL2, RGS19, KCNK9, SSB, TET1, RPA1, SAMHD1, IL12A, SCG2, SMCP, UBR4, WNT8A, TAL2, MCHR2, MACIR, SIRT3, SMPD3, NOLC1, IFNG, PRSS58, SLC8A3, RAB5B, NAPEPLD, RPS6KB1, TRIM49D1, ODAM, NFIX, TWIST2, PKD1L2, INSIG2, RNF168, NUDT5, RPS25, PIM3, MAP2K1, OSBPL2, KDM1A, SKI, VPS35, SLURP2, PTGIS, TEKT2, RXRA, JMJD6, PTGIR, PIP, LHX1, KLRF2, PARP1, MFN2, TBC1D21, TP53BP1, HK2, OPN1SW, RANBP10, MAL, MSN, PTPN2, PHB2, IL10, KDELR1, NDUFV3, RAN, NLGN2, HLA-DRB3, RNF208, TDRD6, THBS4, MAK, UPF1, HDAC8, TIMM10, GTF2E1, RAD51C, KCNMB1, MAP2K5, GBX2, RAPGEF4, SH2D3C, SLC30A7, PCDHGB3, HNRNPA1, TNIP2, SERF1A, HIF1A, MSTN, SMAD7, HCK, TSC1, RIOK2, NONO, SPAG8

Column: peerj-13-20467-s006.xlsx-c5_go_v2023_2_Hs_symbols-Unnamed_682
Genes (227): SPHK2, UGT1A4, NCAPG2, PML, SMDT1, PRICKLE1, PYDC1, USP33, IGF2BP1, MDM2, PATL2, MAP3K10, WT1, TWSG1, TMC1, KCTD2, SMC6, GSKIP, SPAST, RXRB, GUCA1A, OR1J1, NLGN3, RPS16, STRIP1, MALT1, MEPCE, PTPN22, KANK1, TNIP3, UHRF1, LHX2, MMP2, TEKT3, KAT2B, PSEN2, SIRT4, MID2, TMEM63A, NLRC5, IFI6, IRF4, NOP53, PLCG2, RAB27A, STAB1, PLCG1, NLRP5, FMO4, OR6C6, MEOX2, HNRNPK, RANBP9, KDM5D, SLC8B1, MAL2, KDELR2, PIGC, TRIM54, IDH1, HLA-G, SDCBP, SMARCA4, PPP3CB, MATK, HDAC6, NFIL3, TRIM49D2, RAB11FIP1, HDAC9, PCDHGB4, SKIC8, NXT2, SMAD5, TFAP2B, PAX4, SERF1B, TBC1D23, HLA-DRB4, IFI44L, TMEM14B, RGS2, SELE, RAD9A, OR6C70, NOS3, NOL3, KMT2D, SNX6, RBM4, SPOCK1, HTRA2, SFR1, HDX, MGRN1, NFKB1, STX3, PSMA1, RPL24, IFT20, IFNGR1, MCU, HINT1, NRXN1, KCNJ3, RPTOR, IL4, OSBPL3, POC1B, SKP2, PHOX2A, PRMT1, RNF151, NECAB1, OPRD1, SLC30A8, TSC2, HYAL1, PTPRC, PRAP1, SAC3D1, SEPTIN4, VWA2, RALGAPA2, PTGR2, PCYT1B, PTK2B, GTF2E2, SCG3, PTGS2, PRTN3, RAB5C, MT3, TESK2, PIN1, GPAM, MERTK, MRPL45, ISG15, ZDHHC15, IL12A, MYH8, LGALS9, SHISA8, PKD1L3, PTTG1, PRKDC, HDAC5, WRAP73, TBP, SMURF1, S100B, NCOR2, KRT18, STAG1, GCNT1, ST18, SMARCA2, PKD2, HCN1, OPN4, UBXN1, SPHK1, PARL, SNRPC, MESP1, LGI1, RNF175, PBLD, TLR8, VAMP3, KATNB1, KRTAP12-1, PI4KA, RNF212, UCP1, ASPNAT, MACROH2A1, HLA-DRB1, H2AX, TIMM10B, KDM3A, UPF3A, PIBF1, RPS26, HS3ST5, GART, RASGRP1, RAP1A, MAP2K6, NKX6-1, SBF1, NR2C1, PTCH1, VPS25, IL12B, VAV2, KCNMB4, SMAD4, KAT5, STK38L, SNAP23, IRAG1, KIF5C, TKT, PTAFR, TRIM74, NPM1, PRKCE, SMPDL3B, IFNA6, KCNMA1, SIRT1, TDRD7, PPAN, SERPINF1, PIAS4, STAU2, PYCARD, SP5, STAT3, RIPOR1, MAP2K2, ODC1, SSU72, RPA2, TMSB4X

Column: peerj-13-20467-s006.xlsx-c5_go_v2023_2_Hs_symbols-Unnamed_683
Genes (223): RALGAPB, GPER1, PTPRU, HLA-F, TDRD9, HEPACAM2, SSU72L1, PPP1R35, POLDIP2, TIMM13, NECAB2, FMO5, IFNL1, TRIM5, MESP1, STUB1, NFKB2, NLRP1, PICK1, MRPL46, ISL1, OSBPL6, MECP2, RXRG, UBASH3B, OPN5, SERPINE1, RPAIN, KATNBL1, XK, RASL10B, RAP1A, TEKT4, STAG2, KIF22, RGS20, TNF, SORT1, STX4, TEX14, KANK2, KATNB1, MIDEAS, PTH1R, SMARCA4, WARS1, NCOR2, PKHD1, SIRT6, PYDC1, NR2C2, MAP2K3, RAP1B, KCNJ4, MESP2, SMARCB1, IFNA7, NCAPH, STON1, SMAP1, KCTD21, NAV3, PAX5, VAV3, HDAC9, PRMT5, HIP1, KDR, RNASEL, TMEM100, MAP4K2, RAB7A, MAP2K7, SLC30A9, TMEM67, UCP2, TGFB1, SKP1, STAT4, PKD2L1, PSG1, IL12B, STAB2, PIGA, HEATR3, PTK2, MMP20, SERPINF2, LHX3, RPL26, SPNS2, RPS27, TBPL1, NMT1, MET, MAP3K11, OR1J2, KDELR3, LGI3, GUCA1B, TRIOBP, KDM4A, RAB2B, PARN, OR6C65, RSPO2, PCYT2, PTTG2, KNL1, IFIH1, MICOS10-NBL1, IDI1, HCN2, MAD2L2, SMIM20, USP10, VAC14, PHOX2B, PRDM5, SHISA9, PNLDC1, KCNMB1, MAN1A1, MDK, RNF212B, SETMAR, PRDM9, UGT1A6, KXD1, SNCA, PRKN, OLIG1, GATB, UBXN10, IL4I1, TBR1, OSBP, TSNAX, IRF5, KIF6, PCSK6, PYDC2, WDTC1, KRTAP12-2, PTGR3, NOTCH1, HMGB1, SMCHD1, SASS6, PLK2, SNRPD3, NPM2, RNF17, PTEN, HTT, PKD2, NLRP3, MAZ, MTCP1, LGI4, PCDHGB5, RAD9B, TMC1, SPOCK2, KCNN1, VAMP7, GTF2F1, SLC9A1, NRXN3, SPI1, NLRP6, SPECC1, MTOR, XBP1, ZDHHC18, SNAP25, HSD11B1, PSAP, SMIM22, PIH1D1, SKIL, RNF180, TMEM63B, HYAL4, PLCH1, PCIF1, SFRP1, S1PR2, PLCG2, SLA2, UHRF2, HACE1, IGSF9, IRAG2, SDF4, RAB11FIP2, TRAF2, RPS17, MYH9, NPPA, HLA-DRB5, RBM4B, IFT27, SCG5, GCNT2, IL13, NOS2, TLL1, SEPTIN6, PIGF, OR6C74, OGT, STK11, PTK7, HP1BP3, IFI6, PINK1, HELB, TRIM75, PSMA6, PTPN6, PRKCG, SP6

Column: peerj-13-20467-s006.xlsx-c5_go_v2023_2_Hs_symbols-Unnamed_684
Genes (225): UBXN11, MUSK, LHX1, LAMP1, SMTN, PRKCH, SCGB1A1, UGT1A7, SNAP91, RBM4, MAP7, GPI, KBTBD13, USP22, OLIG2, STAMBP, SPOCK3, SETD2, SMG1, SPECC1L, MET, VAMP8, SART1, OSBPL7, PRMT6, UCP3, RARS1, MAGEA3, STAT3, YAP1, PIGR, NBR1, NR2E1, RAB11FIP3, HPF1, KCNN2, PLA2G10, STX17, PKNOX2, OPRK1, SPTLC1, TBX1, XIRP2, RNF2, TRAF6, HCN3, NNMT, NCAPH2, TRAF3, PRDX2, IGF1, KCNMB2, MAP3K12, PTK2, PAX6, ZDHHC19, PRL, MGAT3, TCFL5, TIMM22, KHDC1, TGFB1I1, NFKBIA, RNF185, PTHLH, GATC, PTPRD, IL15, KIAA0586, STX5, PYDC5, SHTN1, PYCARD, FN3K, SALL1, PNPT1, SGPP1, SERPINH1, RPL26L1, MILR1, TRIP13, OR6C68, NOD2, MDM2, SSU72L2, SMARCA4, PRC1, PIGB, ITCH, NLRP7, IFIH1, TRIM77, MAP2K4, PRKACA, KRTAP12-3, UCMA, SMARCC1, NOXA1, MYL1, PIK3AP1, RNF207, PARP16, KCNB1, RPS28, PKD2L1, SP7, ORC1, NOTCH2, IRF6, PDCD4, USP13, SLC31A1, SNAP29, PTPRC, MAP1A, SLC9A2, RAE1, SNN, MIER1, PTPN1, NFKBID, PIGG, NSMF, HYKK, SLAMF8, VAMP2, HES1, IRGM, NECAB3, SAXO1, KLF1, METTL1, TNFRSF10A, MED1, PCDHGB6, SNURF, PPP1R12A, SDHD, RGS21, KANK3, TMEM132E, MOXD1, SKP2, RBM7, PLCH1, WNT1, RTF1, RAB43, SPRED1, IFIT3, SLF1, TDRKH, PSMB4, HMGB1, SEPTIN7, STEAP1, LHX4, RPF2, MIDN, MAP3K10, LHFPL4, SFRP4, TMEM123, NPR2, HYAL2, TEKT5, PCSK1, MRPL47, PLXDC1, KIF7, PSEN1, GTF2F2, RALGDS, HASPIN, HELLS, WASHC1, TRIM50, PIP4K2A, NPPC, KCNJ5, KCTD5, HECTD4, IL12RB1, PDCD6, IL15RA, HMGB2, STAT5B, SPAAR, IFT88, OSBPL8, TGFBR1, OR6C75, IDI2, KPNA6, MTSS2, STRN, PSG11, STK25, RPS18, HSD11B2, IFNA8, IL4R, SIRT7, KDM4C, HERC1, PLCH2, HIPK2, SNX4, GUCY1A1, SMO, RAP2B, VEGFA, TSNAXIP1, NOBOX, HLA-E, OR1J4, GCSAM, TMOD3, PYDC2, RNF213, TLL2, PIAS4, RAB7B, MCTS1, TMEM63C

Column: peerj-13-20467-s006.xlsx-c5_go_v2023_2_Hs_symbols-Unnamed_685
Genes (223): SALL2, PTX3, NFKBIZ, GUCY1A2, SLC31A2, IL15, PITPNM1, SLC9A3, KDR, HMBOX1, RBMX2, TPCN1, ULK1, NR2E3, TRAF6, SMO, NRP1, TRPC5, HRAS, PPP1R35, ITPR1, RNF186, PDCD6, GUCY1B1, PLCH2, NTF3, RNF216, RGS3, MIER2, TNF, SPEF1, MEI1, WNT10B, LHX2, MYL11, PIK3CA, NDC80, MAP2K5, IDE, STEAP2, PIP4K2B, RNF38, TGFB2, KRTAP12-4, NEIL1, UQCR10, NOXO1, PIK3C3, IL1RAPL1, TNFRSF10B, TCP11, FOLR1, NOTO, TNFAIP6, MAGEF1, RPL11, KANK4, PKD2L2, RAB11FIP5, PLEC, SKP1, LHX5, PRMT1, IRF7, SPACA3, RBP4, MAP3K11, RPS6, TBX19, HES5, GPLD1, PRICKLE1, HMGCR, PSG2, HEPHL1, MFSD2A, KCNMA1, STAT6, TRIM51, SNX6, KCTD6, RALGPS1, SGPP2, GCSAML, KLF10, PTPRJ, OLIG3, UGT1A8, IFNG, HELQ, PRDX3, YTHDF1, SFRP1, SPRED1, ITFG2, SOD1, OSBPL9, VAV1, SP8, IFNB1, WDR81, RNF31, RPS19, USP20, LAMTOR1, KIF9, HHAT, NPS, NDC1, UBXN2A, PAX8, RASGRP3, RAB8A, SLC46A2, KIF13A, TRIM8, NLRP8, PLCZ1, SNCA, NPLOC4, HCN4, SPTLC2, SVEP1, SAXO2, HSD17B1, OR6C76, IFIT1, TGFBR2, KCNJ6, MIF, PLXNB2, VHL, POLR2G, HAUS1, KCTD13, IL18, RAPGEF1, PRMT7, STMN1, GTF2H1, PLA2G12B, PRKCA, PTK2B, LHFPL5, QPCT, RAN, KRT19, MYBPC3, STIL, METTL13, TENT4B, RAB7B, SMARCC2, PTPN11, KCNMB3, VAMP4, OR1K1, PIGH, PSTPIP1, KHDC1L, MECP2, PARS2, XK, SEC24A, RAB11A, OPRL1, NOD1, NOX1, PTPRM, PRPF19, SASH3, SNAP47, SMUG1, STX6, SCNN1A, STX1A, SMTNL1, VEGFB, RPL27, SIAH2, SMURF2, OSM, SSU72L3, HIPK3, PSEN2, MMD, PDGFRA, PCDHGB7, MUSTN1, MAP1B, SPRED2, IL5, SGCB, MRPL48, SLC11A1, MLNR, PIGC, MDK, GBP1, MGAT5, ZDHHC2, RAMP3, PCSK5, SLF2, TSPAN1, OR6C70, SFTPA1, IKBKE, MAPK1, IGF1R, SERPINA5, TIMM29, RAB1A, TMEM231, IAPP, RTN4, KCNQ2, HMGB3, MAP3K13, TEKTIP1, PRKCI, RAP2C, ORC2

Column: peerj-13-20467-s006.xlsx-c5_go_v2023_2_Hs_symbols-Unnamed_686
Genes (228): IGF1R, TRIM51G, NPAT, SDCBP, HMGA1, LIF, QPCTL, RAET1E, PASK, MYL12A, GUCY1B1, SMYD2, PRDX5, HDAC2, PIK3CB, MMD2, MRPL49, MIB1, RAB11FIP3, IL1B, KHDC3L, RAB2B, KLF11, UGT1A9, NR1D1, NFYA, LAPTM4B, GTF2H2, MIA3, NTF4, GBP2, WDR91, PTAFR, MYO9A, PCDHGC3, KIF14, SNF8, SCLT1, HADH, SPACA7, PTPRS, PITX1, RPH3AL, NPAS1, PLN, MAP1LC3C, SNAPIN, TRIM9, TBX3, SMC5, MMD, RAB8B, SNX10, SMTNL2, PTK7, SEL1L, SERPINE2, HEYL, SYBU, PRKCI, SLC32A1, MANF, SLC51B, RNF187, WT1, KIF13B, SPTLC3, IL18, NDUFA1, PDIA3, PUM1, PIGK, MYB, RPS7, STX1B, NHEJ1, GDF2, TERT, PIP4K2C, KIFAP3, GPR65, HELT, KRT8, KCNQ3, PPP2R1A, STMN3, XKR8, IGF2, PSG3, PRKCQ, KRTAP13-1, SNW1, NPM1, MEI4, SOCS3, TMEM38B, HNF4A, SALL3, HSD17B8, SAV1, ZDHHC20, SFRP2, IRF8, OXA1L, HID1, VPS11, SSU72L4, TNFRSF10C, SGK1, OR6F1, SPRY2, RPL23, PTPRZ1, PRKAA1, VAMP7, RTN4R, P2RX7, PDE12, PLEKHG3, HERPUD1, YWHAH, TNKS, RANBP1, NQO1, USP30, NSMCE1, OPRM1, PRMT5, VAV2, RCN3, HIPK4, TCP11X1, ORC3, TRPV4, IL2, KEAP1, HROB, SIPA1L1, OTC, IFNE, VEGFC, RGS4, UBXN2B, TNFRSF11A, NEK10, ILF3, KCNMB4, IFIT1B, PAX9, PRMT8, RALGPS2, PIGF, STXBP1, TSTD1, SPRED3, KCNJ8, UQCRC1, MAP3K12, TNNC1, KAT6A, PSMA2, ULK2, SORD, RBCK1, PTN, MPST, PLXND1, STX7, PKDREJ, MED1, OR6C74, METTL16, FOXA2, LIMK1, RPL27A, MIER3, ITGA1, RPS2, TGFBR3, ICAM1, SFTPD, TIMM50, PTPN2, LHX6, TPCN2, MINAR1, SGSH, MDM2, HAUS2, NR2F1, NLRP9, OR1L1, PDE6G, PLA2G6, HMGN2, SP9, KDM8, SLC9A4, RNF8, TGFB3, PPARG, MAP2K6, RAPGEF2, SMARCD1, STEAP3, STK33, NEIL2, RBMY1A1, PIK3R4, IGF2BP1, KDM1A, IL6, MAP3K4, RAB14, NPHP1, SLF1, PSMC3IP, TRAT1, RNF217, SLC4A2, ITPR2, STK11, SPMIP8, MAPK3, RAN, IDH1, SPRY1, NOD2
